Paper: PMC9486201
Gene lists read by software from the paper's tables and supplementary files (Rummagene). Names were converted to human gene symbols, whatever the organism studied; row order is not kept.

Column: DataSheet_1.xlsx-S1-Table_S1_The_cox_regression_for_immune_evasion_genes_in_each_cohort
Caption: one other independent cohort, ICGC-PACA-CA (n=182) was served as an external validation cohort ( **Supplementary Table S1**)  Click here for additional data file
Genes (174): ADAR, TMEM208, TNFRSF1A, HIRA, ATG10, EMC6, PIGT, NCBP1, EMC8, TAPBP, ATG9A, CREBBP, RB1CC1, SOCS1, JAK2, HEXIM1, VPS16, IPPK, F8A1, WIPI2, HCFC2, S100PBP, PDCD6IP, ATXN7L3, TAP2, DNTTIP1, PDSS2, PKN2, ARF6, SPCS1, EIF3H, PSMB8, NXT1, SCAF4, HDGFL2, MGAT1, PIGS, ATP13A1, SRSF7, IST1, TMEM127, MOGS, ATG14, PIGK, BCL2L1, SETD1A, TNFRSF1B, EMC2, PTPN2, ERAP1, UBE2N, TGFBR2, UBR5, TRPM7, PPP1R8, WDR7, PTAR1, IFNGR2, BOLA3, FNTB, TBK1, MTA2, UFC1, OTULIN, VPS13A, PDIA3, RGP1, B2M, PIGU, FADD, ACTB, MEN1, MAPK1, PPP2R2A, ATG7, IFNGR1, PPP2R3C, PCED1B, RNF31, FITM2, ERP44, ATG5, SUSD6, IRF1, HEMK2, COX6C, HDAC1, EMC3, TFRC, PSMB9, CUL3, VPS35, HSPA13, VPS4B, ZCCHC14, RCE1, TAB1, PRKCSH, GALE, TNFAIP3, OTUD5, VDAC2, MED16, BECN1, PPP1CA, PI4KB, TAP1, IKBKG, NDUFAF6, CALR, NUP188, ATG101, MED23, SRRT, SETDB1, UFL1, RIC1, IRF9, USP7, INO80, STAT1, AGO2, RBM15, SARNP, FAS, CAD, GLS, CHMP5, TRADD, PCBP2, PSMG1, DCP1A, VPS29, JMJD6, TAB2, DET1, RBCK1, KAT6A, EMC4, NPLOC4, CFLAR, SLC25A32, JAK1, WWP2, STOML2, KLF16, UXS1, MED24, DPH5, ZC3H3, CEP55, AHSA1, ACAD9, IKBKB, BRPF1, TRAF2, BRAT1, MAP3K7, LIPT2, JAGN1, DOT1L, PIGQ, ATG3, CHIC2, GPAA1, WDR83, ATG12, SMG7, UBE2G2, KMT2A, YAP1, DICER1, NDUFA13, STAT2

Column: DataSheet_1.xlsx-S2-Table_S2_The_pooled_HR_of_the_cox_regression_for_immune_evasion_genes_in_training_6_cohort
Caption: one other independent cohort, ICGC-PACA-CA (n=182) was served as an external validation cohort ( **Supplementary Table S1**)  Click here for additional data file
Genes (27): UXS1, ERP44, AHSA1, DPH5, RCE1, UFC1, DNTTIP1, UBE2G2, SRSF7, BCL2L1, DCP1A, WDR7, PDIA3, JAK2, CALR, NXT1, TMEM208, TAP1, OTULIN, CREBBP, PTPN2, PI4KB, USP7, FITM2, IKBKB, FAS, CEP55
